Source: Rummagene, which extracts columns of genes from supplementary tables. Genes are given as human symbols even where the study used another organism, and not in the table's order.

Genes (8): CD19 CD14 CD40 CD33 CD86 CD83 CD80 NCAM1
Column: v1.xml-Table_7_32_1-Antigena

Paper: PMC4559332
